Paper: PMC6144630
Gene lists read by software from the paper's tables and supplementary files (Rummagene). Names were converted to human gene symbols, whatever the organism studied; row order is not kept.

Column: ol-16-04-4863.nxml--Gene
Caption: one case each (Fig. 1B). CNVs were detected in 8 patients and ten genes (**Table I**)  Extent and distribution of copy number variantsMDM2ERBB3AURKAGNASVEGFAEGFRERBB2PIK3CACCNE1STK11
Genes (10): CCNE1, ERBB2, MDM2, EGFR, GNAS, AURKA, ERBB3, VEGFA, PIK3CA, STK11
